Paper: PMC5762365 (part 12 of 13)
Gene lists read by software from the paper's tables and supplementary files (Rummagene). Names were converted to human gene symbols, whatever the organism studied; row order is not kept.

Column: oncotarget-08-111866-s002.xlsx-sk_up_nor_samdown-gene_id
Caption: upregulates genes that are expressed at a lower level in cancer cells (Figure 2H, **Supplementary Table 5**)
Genes (1458): AARS1, AARS2, AASS, ABCB10, ABI2, ABL2, ABT1, ACAT2, ACOT7, ACTN4, ACTR10, ACYP1, ADAM22, ADK, ADM, ADORA2B, ADPRM, ADPRS, ADSL, AEBP2, AFAP1, AFAP1L2, AGFG1, AGO1, AGPAT5, AGPS, AHNAK, AHNAK2, AK2, ALCAM, ALG8, ALMS1, AMMECR1, AMOTL2, ANAPC11, ANAPC7, ANKRD28, ANKRD50, ANLN, ANP32B, ANP32E, ANTXR2, ANXA1, ANXA11, AP1B1, AP3B1, AP3M2, AP4M1, APEX2, APOBEC3B, APPL1, ARF6, ARFGAP2, ARFGAP3, ARHGAP10, ARHGAP11A, ARHGAP18, ARHGAP19, ARHGAP21, ARHGAP35, ARHGDIA, ARHGEF2, ARHGEF28, ARID1A, ARID1B, ARID2, ARL13B, ARL14EP, ARL16, ARL2, ARL4A, ARL6IP6, ARPC5, ARRDC3, ASB1, ASL, ASNS, ASNSD1, ASPM, ASXL1, ATAD2, ATAD3A, ATAD5, ATF1, ATF6B, ATG2B, ATG3, ATG7, ATIC, ATP11B, ATP5MG, ATP5MJ, ATP6V0E2, ATP8B1, ATR, ATRX, ATXN10, ATXN2, ATXN2L, AURKA, AURKAIP1, AURKB, AXL, BABAM2, BACH1, BAD, BAIAP2, BANF1, BARD1, BAZ1B, BCAP29, BCAR3, BCL7A, BDNF, BDP1, BHLHE40, BIRC5, BIVM, BLOC1S5, BLTP3A, BLTP3B, BNIP1, BOK, BOLA3, BORA, BRCA1, BRCC3, BRD8, BRIP1, BRIX1, BTBD3, BTF3, BUB1, BUB1B, BUB3, BUD31, BZW1, C11orf58, C12orf75, C17orf75, C18orf54, C1QBP, C1orf174, C1orf52, C21orf58, C22orf39, C2CD5, C3orf38, C4orf46, C8orf33, CACYBP, CAD, CALCOCO2, CALM2, CALM3, CAMK2N1, CAMKK2, CAP2, CAPN2, CAPNS1, CAPRIN1, CARS1, CASP3, CASP8, CAST, CBFB, CBL, CBS, CBX1, CBX3, CBX5, CCDC12, CCDC34, CCDC59, CCDC88A, CCDC9B, CCN1, CCNA2, CCNB1, CCNF, CCNY, CCT2, CCT4, CCT5, CCT7, CCT8, CD59, CDC20, CDC42EP1, CDC42EP3, CDC45, CDC6, CDC73, CDCA3, CDCA4, CDCA5, CDCA7L, CDCA8, CDK1, CDK16, CDK17, CDK2, CDK4, CDKAL1, CDKN2C, CDT1, CEBPG, CEBPZOS, CENPA, CENPE, CENPF, CENPH, CENPI, CENPK, CENPL, CENPM, CENPN, CENPO, CENPQ, CENPT, CENPU, CENPV, CENPW, CENPX, CEP120, CEP131, CEP295, CEP41, CEP55, CEP63, CEP70, CEP72, CEP89, CERS2, CFAP20, CFAP36, CFDP1, CFLAR, CHAC1, CHAF1A, CHAF1B, CHAMP1, CHCHD2, CHCHD3, CHCHD5, CHCHD6, CHD1L, CHEK1, CHPT1, CHRAC1, CHRNB1, CINP, CIP2A, CIT, CKAP2, CKAP2L, CKAP5, CKS1B, CLIC4, CLIP1, CLIP4, CLNS1A, CMIP, CMSS1, CNBP, CNIH4, CNN3, CNOT3, CNPPD1, CNTROB, COA1, COA3, COA8, COG4, COL13A1, COMMD1, COP1, COPS3, COPS6, COPS7A, COPS9, COPZ1, COQ2, CORO1C, COX7A2L, COX7B, COX8A, CPSF4, CREB3L2, CRELD2, CRKL, CRLF3, CRY1, CSE1L, CSNK2B, CSTF2T, CTCF, CTDNEP1, CTNNAL1, CTPS1, CTPS2, CTU2, CWC15, CWC22, CWF19L2, CYB5R4, CYP20A1, CYREN, DAP3, DARS1, DARS2, DBF4, DBNL, DCAF1, DCK, DCLRE1B, DCLRE1C, DCPS, DCTN1, DCTN2, DCUN1D5, DDIT3, DDX1, DDX21, DDX39A, DDX41, DDX50, DEK, DENND5A, DENND5B, DEPDC1, DEPDC1B, DEPP1, DERL2, DHX38, DHX9, DIAPH2, DIAPH3, DIMT1, DIS3L2, DKC1, DLGAP5, DMKN, DNA2, DNAAF5, DNAH14, DNAJB1, DNAJB6, DNAJC13, DNAJC6, DNAJC8, DNM1L, DNMBP, DNMT1, DNTTIP1, DOCK5, DOCK7, DONSON, DPH5, DPP9, DPY19L1, DPYD, DR1, DROSHA, DSN1, DTD1, DTL, DTX2, DTYMK, DUS3L, DUSP12, DVL2, DYNC1H1, E2F1, E2F7, E2F8, EBNA1BP2, EBP, ECT2, EED, EEF1AKMT2, EEF1B2, EEF1E1, EFHC1, EGFR, EGLN1, EHD4, EIF1AX, EIF2B1, EIF2B2, EIF2S2, EIF3A, EIF3E, EIF3F, EIF3K, EIF3M, EIF4EBP1, EIF4H, EIF5, EIF5A, ELAVL1, ELK3, ELK4, ELOVL1, ELP5, EMC9, EMD, EMP1, ENO1, ENY2, EP400, EPB41L2, EPHA2, EPRS1, EPS15L1, ERBIN, ERCC1, ERCC2, ERCC6L, ERH, ERLIN1, ESCO2, ESPL1, ESYT1, ESYT2, ETHE1, ETS1, ETV5, EWSR1, EXO1, EXOC7, EXOSC1, EXOSC10, EXOSC8, EXT1, EYA3, EZH2, FADS1, FAF1, FAM111B, FAM114A2, FAM167A, FAM204A, FAM216A, FAM241B, FANCE, FANCF, FANCG, FANCI, FANCM, FARP1, FARS2, FARSA, FARSB, FASN, FBL, FBXL3, FBXO11, FBXO25, FBXO4, FBXO45, FBXO5, FBXW8, FDPS, FDXR, FER, FGGY, FH, FICD, FIGNL1, FJX1, FKBP2, FLII, FLNB, FLOT1, FMNL2, FN3KRP, FOSL1, FOXJ2, FOXJ3, FOXK2, FOXM1, FRG1, FTSJ1, FUBP1, FUNDC2, FZD2, G2E3, G3BP1, G6PC3, GAPDH, GAR1, GARS1, GART, GAS2L3, GAS6, GDI2, GEMIN4, GEMIN7, GEN1, GGH, GID4, GINS2, GINS4, GLO1, GLRX3, GLYR1, GMEB2, GMNN, GMPS, GNA13, GNAI3, GNAS, GNL3, GOLGA7, GOSR2, GOT1, GPAA1, GPATCH2, GPATCH8, GPN1, GPN3, GPS1, GPSM2, GPX1, GPX8, GRPEL2, GSTO1, GTF2F2, GTPBP2, GTSE1, GULP1, GXYLT1, H1-0, H1-10, H2AZ1, H3-3B, H3-5, HACD1, HASPIN, HAT1, HAUS1, HAUS5, HCFC1R1, HDGFL3, HEATR1, HEATR5B, HEBP1, HELLS, HEMK2, HERC4, HERPUD1, HIBCH, HIKESHI, HILPDA, HINT1, HIPK1, HIPK2, HIRIP3, HJURP, HK2, HMG20B, HMGA1, HMGN1, HMGXB4, HNRNPA0, HNRNPA1, HNRNPA2B1, HNRNPA3, HNRNPC, HNRNPD, HNRNPH3, HNRNPK, HNRNPL, HNRNPM, HNRNPR, HNRNPU, HNRNPUL1, HP1BP3, HPRT1, HPS1, HSP90AA1, HSP90AB1, HSP90B1, HSPA13, HSPA1B, HSPA5, HSPA9, HTRA2, HUWE1, IFI27L2, IFIT2, IFIT5, IFRD1, IFT122, IFT52, IGF2BP3, ILF2, ILKAP, IMMT, IMP4, IMPDH2, INCENP, INPP4B, INPP5B, INSIG2, INTS11, IPO11, IPO5, IPO7, IPO8, IPO9, IQGAP1, IQGAP3, IRAK1, IRS2, ISOC1, ITGA3, ITGA6, ITGAE, ITGB1BP1, ITGB3BP, ITPRID2, JADE1, JUN, KARS1, KAT7, KDM4A, KDM5A, KHDRBS1, KHDRBS3, KIAA0586, KIF11, KIF14, KIF15, KIF18A, KIF18B, KIF20A, KIF20B, KIF22, KIF23, KIF2C, KIF4A, KIF4B, KIFC1, KIN, KLF6, KMT5A, KNL1, KNSTRN, KNTC1, KPNA2, KPNB1, KRABD4, KRR1, KRT8, LANCL1, LARP1, LARP4, LARS1, LAS1L, LBR, LDLRAD3, LGALS1, LIG1, LIG3, LIMA1, LIN54, LIN9, LMF2, LMNA, LMNB1, LMNB2, LMO4, LNPK, LPIN1, LRATD2, LRR1, LRRC40, LRRC58, LRRCC1, LRRFIP1, LSM2, LSM5, LSM6, LSM8, LYRM7, MACF1, MAFF, MAGOH, MAGOHB, MAN2A1, MANF, MAP4, MAP4K4, MARS1, MASTL, MBTPS2, MCM10, MCM2, MCM3, MCM4, MCM5, MCM6, MCM7, MCM8, MCMBP, MCPH1, MCTS1, MCUB, MDM4, ME3, MECR, MED12, MED13L, MED14, MED15, MED19, MED22, MED30, MED31, MELK, MEPCE, METTL21A, METTL22, METTL2A, METTL3, METTL8, MIA, MICAL3, MIER1, MIMS1, MIS12, MIS18A, MIS18BP1, MKI67, MKS1, MMGT1, MMS19, MNAT1, MOCS2, MOCS3, MORF4L2, MPHOSPH9, MRE11, MRPL11, MRPL12, MRPL13, MRPL15, MRPL17, MRPL20, MRPL21, MRPL22, MRPL3, MRPL32, MRPL35, MRPL36, MRPL37, MRPL39, MRPL51, MRPL58, MRPL9, MRPS10, MRPS15, MRPS16, MRPS18A, MRPS18B, MRPS23, MRTO4, MSH2, MSL1, MSL3, MSLN, MTFR2, MTHFD1, MTHFD1L, MTHFD2, MTNAP1, MTR, MTREX, MTRFR, MTX2, MVK, MXD3, MYADM, MYBL2, MYC, MYH9, MYL6, MYO1C, MYOF, MZT1, MZT2A, MZT2B, NAA10, NACA, NAE1, NAT10, NAV2, NBAS, NCAPD2, NCAPD3, NCAPG, NCAPG2, NCAPH, NCAPH2, NCBP3, NCKAP1, NCOA6, NDC1, NDC80, NDE1, NDUFA1, NDUFA12, NDUFAF2, NDUFAF4, NDUFB11, NDUFB8, NDUFS4, NDUFV3, NEDD8, NEIL3, NEK2, NEK7, NELFE, NEMP1, NEMP2, NET1, NF2, NFIB, NFIL3, NGDN, NHP2, NIF3L1, NIFK, NME1, NME4, NOC3L, NOC4L, NOCT, NONO, NOP53, NOP56, NOP58, NOSIP, NPAS2, NPM1, NPM3, NR2C2AP, NR2F2, NRDC, NRM, NRSN2, NSD2, NSDHL, NSRP1, NT5C, NT5DC3, NUB1, NUCB2, NUCKS1, NUCLEOLIN, NUDCD1, NUDT1, NUDT2, NUDT21, NUF2, NUFIP1, NUP107, NUP153, NUP155, NUP205, NUP37, NUP62, NUP85, NUP88, NUP93, NUSAP1, NXT1, OBI1, OLA1, ORC1, ORC2, ORC5, OSBPL3, OSBPL8, OSTC, OTUD6B, OXA1L, OXSR1, PA2G4, PABIR2, PABPC1, PABPC1L, PABPC3, PAFAH1B1, PAK1IP1, PAK2, PAK4, PALS1, PALS2, PARD3, PARP1, PARP2, PARPBP, PAWR, PBK, PCBP2, PCID2, PCLAF, PCM1, PCNA, PCNP, PCNT, PDCD6, PDCD7, PDE12, PDHA1, PDHB, PDK1, PEG10, PELP1, PEMT, PEX26, PFDN2, PFDN5, PFKL, PGAM5, PGK1, PGLS, PHB1, PHB2, PHC2, PHF10, PHF19, PHF3, PHF5A, PHF6, PHF8, PHGDH, PHLDA1, PHLDB2, PIGT, PIGU, PIMREG, PIP4K2A, PKMYT1, PLBD1, PLCE1, PLEKHA5, PLK1, PLK2, PLK4, PLP2, PLRG1, PLS3, PMP22, PNMA2, POC1A, POLA1, POLA2, POLD1, POLD2, POLD3, POLK, POLQ, POLR1E, POLR1H, POLR2A, POLR2D, POLR2G, POLR3C, POLR3F, POLR3G, POM121, POP5, POU2F1, PPA1, PPIA, PPIL1, PPIL2, PPP1CC, PPP1R11, PPP1R12A, PPP1R13L, PPP1R3B, PPP2R1A, PPP2R5E, PPP3CB, PPP3R1, PPWD1, PRADC1, PRC1, PRIM1, PRIM2, PRKCA, PRKCE, PRKDC, PRMT5, PRPF19, PRPF31, PRPS2, PRR11, PRR5L, PSMA1, PSMA5, PSMA7, PSMC3, PSMD14, PSMD4, PSMD6, PSMD8, PSMG3, PSMG4, PTBP1, PTDSS2, PTGES3, PTPN14, PTTG1, PUM3, PWP1, PYCR1, PYGB, PYGL, QKI, QSER1, R3HCC1, R3HCC1L, RAB32, RABGAP1L, RABGGTB, RACGAP1, RACK1, RAD1, RAD21, RAD51, RAD51AP1, RAD54L, RALY, RAN, RANBP1, RAP2B, RASSF1, RB1, RBBP7, RBL1, RBM10, RBM12, RBM14, RBM17, RBM28, RBM45, RBM6, RBM7, RBMX, RBMXL1, RECQL4, RER1, REXO5, RFC2, RFC3, RFC4, RFC5, RFT1, RFWD3, RHEB, RHNO1, RHOC, RIN2, RLIM, RNASEH2A, RNASEH2B, RNF113A, RNF181, RNF2, RNF20, RNF214, ROMO1, RPA2, RPAP2, RPE, RPL10, RPL11, RPL13, RPL13A, RPL14, RPL19, RPL26, RPL26L1, RPL27, RPL30, RPL35A, RPL36AL, RPL39, RPL5, RPL6, RPLP0, RPP30, RPRD1B, RPS14, RPS18, RPS19, RPS21, RPS24, RPS3, RPS4X, RPS5, RPS6KA5, RPS6KB1, RPS7, RPSA, RRM2, RRP7A, RSL24D1, RTN4, RTRAF, RTTN, RUVBL2, S100A10, SACK1D, SACS, SAE1, SAMM50, SAP30, SARS1, SASS6, SAXO6, SCLT1, SCRN1, SDC4, SDF2L1, SDHB, SEC14L1, SEC22C, SEL1L, SELENOH, SELENOT, SENP1, SEPHS1, SEPTIN7, SERPINB6, SERTAD2, SESN2, SF1, SF3B3, SFMBT1, SFPQ, SFXN2, SFXN3, SGMS1, SGO2, SH3KBP1, SH3RF2, SH3TC2, SHCBP1, SHMT2, SKA1, SKA2, SKA3, SLC15A4, SLC1A4, SLC25A14, SLC25A24, SLC25A3, SLC25A5, SLC27A1, SLC2A1, SLC38A1, SLC38A2, SLC38A9, SLC7A1, SLC7A11, SLF1, SLF2, SLIRP, SMAD5, SMARCC1, SMARCD1, SMC1A, SMC2, SMC4, SMG9, SMIM12, SMIM29, SMS, SMYD3, SNAPC1, SNRPA, SNRPB, SNRPB2, SNRPD2, SNRPF, SNU13, SNX24, SNX4, SNX5, SOAT1, SORBS3, SOX9, SPAG5, SPAG9, SPATS2L, SPC24, SPC25, SPIRE1, SPRY2, SPRY4, SPTAN1, SPTBN1, SRFBP1, SRI, SRRT, SRSF1, SRSF3, SRSF7, SSNA1, SSR2, SSR3, SSRP1, STAG2, STARD4, STEAP3, STIL, STK3, STK39, STK4, STK40, STMN1, STX2, STX8, SUCLG1, SUMF2, SUMO2, SUMO3, SUPT16H, SUPT3H, SUV39H1, SUV39H2, SVIP, SWAP70, SYNCRIP, SYNE2, TACC3, TACO1, TAF1B, TAF5L, TARS1, TASOR2, TBC1D12, TBC1D15, TBC1D23, TBC1D31, TBCD, TBL1X, TCEA1, TCEAL9, TCERG1, TCF19, TCHP, TCOF1, TDRD3, TEAD1, TEAD4, TEDC2, TEFM, TENT4A, TEX2, TEX261, TEX30, TFAM, TFDP1, TGM2, THAP12, THOC5, THOC6, THOC7, THSD4, TIAM1, TICRR, TIMELESS, TIMM10, TIMM17B, TIMM50, TIMM9, TIPRL, TK1, TLCD3A, TM4SF1, TMA16, TMCC3, TMED7, TMEM107, TMEM126A, TMEM147, TMEM14B, TMEM14C, TMEM218, TMEM256, TMEM65, TMEM70, TMEM97, TMPO, TMSB10, TMSB4X, TNFRSF12A, TNPO3, TOMM22, TOMM40, TOMM70, TONSL, TOP2A, TP53, TP53BP2, TPI1, TPP2, TPR, TPRKB, TPX2, TRDMT1, TRIB3, TRIM14, TRIM6, TRIP13, TRMT2B, TROAP, TSEN15, TSFM, TSLIG3B, TSN, TSPAN14, TSPAN4, TSR1, TTC19, TTC21B, TTF2, TUBA1B, TUBA1C, TUBB, TUBB6, TUBE1, TUBG1, TULP3, TWF1, TXNRD2, TYMS, UACA, UAP1, UBA2, UBA52, UBAP2L, UBASH3B, UBE2C, UBE2D2, UBE2E3, UBE2G1, UBE2S, UBE2T, UBE2Z, UBR7, UBXN1, UCHL5, UCK2, UNK, UPF2, UPF3B, UPRT, UQCC1, UROD, USP1, USP15, USP22, USP32, VBP1, VDAC3, VEZT, VMA21, VPS28, VPS50, VPS51, VRK1, WAPL, WARS1, WASF2, WASHC5, WDFY3, WDHD1, WDR11, WDR12, WDR13, WDR35, WDR46, WDR54, WDR62, WDR75, WDR76, WEE1, WIZ, WRN, XPNPEP1, XPO1, XPOT, XRCC1, XRCC2, XRCC3, XRCC4, XRCC5, XRN2, YARS1, YBX1, YEATS2, YEATS4, YIF1B, YWHAE, YWHAZ, ZBTB18, ZBTB33, ZC3H14, ZCCHC17, ZCCHC8, ZCCHC9, ZFAND2A, ZFAND3, ZFP36L1, ZFP36L2, ZKSCAN8, ZMAT2, ZMYM4, ZNF101, ZNF180, ZNF185, ZNF22, ZNF226, ZNF232, ZNF260, ZNF268, ZNF280C, ZNF282, ZNF292, ZNF318, ZNF326, ZNF335, ZNF343, ZNF367, ZNF395, ZNF473, ZNF480, ZNF584, ZNF655, ZNF714, ZNF780B, ZNF875, ZNHIT1, ZRANB2, ZSWIM8, ZW10, ZWILCH, ZWINT, ZXDB

Column: oncotarget-08-111866-s002.xlsx-sk_down_nor_samup-gene_id
Caption: upregulates genes that are expressed at a lower level in cancer cells (Figure 2H, **Supplementary Table 5**)
Genes (1175): ABCC1, ABCD1, ABCD3, ABHD4, ABITRAM, ABTB2, ACAA1, ACAA2, ACAD8, ACADVL, ACAP3, ACBD5, ACO1, ACO2, ACOX1, ACSF2, ACTR5, ACTR8, ADAM10, ADAM9, ADCY6, ADD1, ADGRA3, ADIPOR1, AFF1, AFMID, AGAP3, AGGF1, AGPAT2, AHCYL2, AHDC1, AHR, AIFM2, AKAP1, AKAP11, AKAP8L, AKIRIN1, AKIRIN2, AKT1S1, ALAS1, ALDH3A2, ALDOA, ALS2CL, AMFR, AMPD3, ANAPC2, ANGEL1, ANKRD13C, ANKRD13D, ANKZF1, AP1G1, AP1S1, AP1S3, AP3M1, AP3S2, APLP2, APMAP, APOL1, APTX, ARCN1, AREL1, ARF3, ARF4, ARFIP2, ARHGAP27, ARHGAP45, ARHGEF10L, ARHGEF11, ARHGEF17, ARHGEF40, ARL15, ARL6IP5, ARL8A, ARLN, ARMC10, ARMC7, ARNT2, ARPC4, ARPC5L, ARRB1, ARRDC2, ARRDC4, ARSB, ASAH1, ASAP3, ASB6, ASPSCR1, ATAT1, ATG16L1, ATG9A, ATP2B1, ATP6AP1, ATP6V0A1, ATP6V0D1, ATP6V0E1, ATP6V1A, ATP6V1B2, ATP6V1C1, ATP6V1E1, ATP6V1H, ATP7A, AVL9, B3GALT6, B3GAT3, B3GNT2, B4GALNT4, B4GALT1, B4GALT5, B4GAT1, BACE1, BAHD1, BAIAP2L1, BAK1, BAMBI, BCAM, BCL2L1, BCORL1, BID, BIN1, BLVRA, BLVRB, BMI1, BMP1, BORCS6, BPGM, BPNT1, BRAT1, BRD1, BRI3, BRWD1, BSDC1, BSG, BTBD2, BTG2, BTN3A1, BTRC, C1orf216, C5orf22, C6orf120, C6orf132, CABIN1, CACNB3, CACUL1, CALCOCO1, CALR, CALU, CAMK2G, CAMKK1, CAPN1, CASP4, CBFA2T2, CBR1, CBR4, CC2D1A, CCDC51, CCDC57, CCDC88C, CCDC92, CCN2, CCNG1, CCNL2, CD276, CD46, CD47, CD81, CD82, CDC37, CDC42EP2, CDC50A, CDCP1, CDH24, CDIPT, CDR2L, CEBPB, CEMIP2, CEP170B, CERK, CES2, CHD4, CHD7, CHID1, CHP1, CHPF, CHPF2, CHST14, CHST3, CHUK, CIAO3, CIBAR1, CISD1, CITED4, CLBA1, CLIP2, CLTA, CMAS, CMBL, CNN2, CNNM3, CNNM4, CNOT12, CNTNAP1, COG6, COG7, COL6A1, COL7A1, COMT, COQ10A, COQ10B, COX16, CPD, CPE, CPPED1, CPT1A, CPT2, CPTP, CREB3, CREBZF, CREG1, CRISPLD2, CRY2, CSF1, CSRNP1, CSRNP2, CST3, CSTB, CTBS, CTDP1, CTIF, CTNNB1, CTR9, CTSA, CTSD, CTSH, CTSL, CUL3, CYB561, CYB561D1, CYB5R1, CYP2U1, CYSTM1, CYTH1, DAB2, DAB2IP, DBN1, DCAF5, DCAF6, DCAF7, DCAF8, DCBLD1, DCTD, DCTN5, DCTN6, DDHD2, DDI2, DDOST, DDR1, DDX46, DENND4B, DGCR2, DGKD, DHRS7, DHX15, DIP2B, DIPK1A, DLG5, DMAC2, DMD, DMXL2, DNAJC10, DNAJC16, DNAL4, DNASE2, DNMT3A, DPP8, DRAM2, DSG2, DSTYK, DTX3L, DUS1L, DUSP6, DYNLT3, DYRK2, E4F1, ECE1, ECH1, ECHS1, ECM1, EDEM3, EDRF1, EEF1A2, EEF2, EFCAB14, EFNB1, EGFL7, EGR1, EHBP1, EID1, EID2, EIF4E, EIF4E2, EIF4EBP2, EIF4G1, EIF5A2, ELF1, ELMO2, EMC1, EMC3, EMC7, EML3, EML4, ENC1, ENDOD1, ENDOV, ENTPD5, ENTR1, ENTREP3, EPAS1, EPB41L1, EPDR1, EPHB2, EPHX1, EPS8L2, ERAP1, ERGIC3, ERI2, ERP44, ESCO1, ESRRA, ETAA1, ETFA, ETFDH, EVA1C, EXD2, EXOC8, EXT2, F11R, F2R, FAF2, FAH, FAM114A1, FAM120B, FAM171A1, FAM3C, FAM43A, FAM8A1, FAM91A1, FASTKD5, FBRS, FBXL19, FBXO3, FBXO30, FBXO44, FCSK, FECH, FGFRL1, FHIP2B, FHOD3, FKBP9, FNDC3A, FNDC3B, FNIP2, FOXN3, FOXO1, FOXP4, FSCN1, FTH1, FTL, FUCA1, FURIN, FUS, FYN, FYRD1, FZD6, G3BP2, GAA, GAB1, GABARAPL1, GALC, GALNS, GALNT1, GALNT18, GALNT6, GAPVD1, GARRE1, GBA2, GCC2, GCLM, GDE1, GDI1, GFM1, GFPT1, GHDC, GINM1, GLA, GLB1, GLCE, GLE1, GLMP, GM2A, GMIP, GNA11, GNL1, GNPDA1, GNPDA2, GNPTAB, GNS, GOLGA1, GOLGA2, GOLM1, GORAB, GPC1, GPI, GPR108, GPR137B, GPRC5B, GPSM1, GPX4, GRAMD4, GRINA, GRK2, GRN, GSN, GSR, GSTP1, GTF2H5, GTF2IRD1, GTPBP3, HABP4, HACD3, HADHB, HBP1, HDAC5, HEATR5A, HELZ2, HERC5, HEXA, HEXIM1, HEYL, HGSNAT, HIGD1A, HIGD2A, HIP1, HIP1R, HIPK3, HLA-A, HLA-B, HLA-C, HLA-E, HLTF, HMG20A, HMGXB3, HMOX2, HNRNPH1, HPS4, HS1BP3, HSDL1, HSPA12A, HTATIP2, HTRA1, HYAL2, ICAM1, ID1, ID3, IDH3B, IER2, IFNGR1, IGF2, IGFBP2, IGFBP4, IGSF3, IGSF8, IL13RA1, IL17RC, IL1R1, IL27RA, IL4R, IL6ST, ILRUN, IMPDH1, INPP5A, INPP5E, INPPL1, INTS10, INTS6L, INTS8, IP6K1, IQSEC1, IQSEC2, IRF2BPL, ITFG1, ITGAV, ITGB5, ITM2B, ITM2C, JAG1, JKAMP, JUNB, KANK1, KANK2, KANSL3, KAT2A, KAZN, KCNAB2, KDELR1, KDELR3, KDM2A, KEAP1, KHNYN, KIAA0930, KIAA1549, KIAA1671, KIAA2013, KICS2, KIF3B, KIFC2, KLF11, KLF12, KLHL17, KLHL21, KLHL22, KLHL36, KLHL9, LAMB2, LAMC2, LAMP1, LARP7, LARS2, LDAF1, LDB1, LDLRAP1, LETM1, LGALS3, LGALS3BP, LGR4, LHFPL2, LIG4, LIMD2, LIMK1, LIMK2, LIMS1, LITAF, LMAN2, LMAN2L, LMBR1L, LPCAT1, LPCAT2, LPCAT4, LPIN3, LRCH4, LRFN4, LRIG2, LRP10, LRP11, LRP12, LRRC45, LRRC8D, LSM14A, LTBP2, LTBP3, LYN, LYPLA2, LYPLAL1, LYSET, LZTS2, MACO1, MAD2L1BP, MAEA, MAGED2, MALT1, MAML1, MAN1B1, MAN2A2, MANEA, MAP2K2, MAP3K1, MAP3K11, MAP4K2, MAPK11, MAPK13, MAPK8IP3, MAPKAPK2, MARCHF2, MARCKSL1, MARK4, MARVELD1, MAST3, MCU, MDK, ME1, MED13, MED23, MEGF8, MESD, METRNL, MFAP1, MFSD1, MGAT1, MGAT4B, MIB2, MICALL2, MICU2, MIDN, MIER2, MIMS2, MINK1, MKKS, MKNK2, MLEC, MLF1, MLF2, MLKL, MMD, MMP15, MOAP1, MOB1B, MOB3C, MORC3, MORF4L1, MPP3, MPZL1, MRAS, MRFAP1, MRPL41, MRTFB, MT1E, MTFR1L, MTIF2, MTMR3, MTSS2, MUTYH, MXD4, MYD88, MYO6, MYRF, NAA30, NACC2, NAGLU, NAGPA, NBEAL2, NCK2, NCLN, NCOA3, NCS1, NCSTN, NDRG1, NDRG3, NDST2, NDUFA8, NDUFAF6, NECTIN1, NECTIN2, NEK9, NEO1, NEU1, NFIX, NFKBIZ, NFS1, NFX1, NGRN, NHERF1, NHERF2, NHSL3, NICN1, NIPA1, NIPA2, NISCH, NKIRAS2, NKX3-1, NLGN2, NLK, NLRC5, NOL3, NOMO1, NOTCH1, NPC2, NPDC1, NPTN, NPTXR, NR2F6, NRBP2, NSMF, NT5C2, NUCB1, NUDT14, NUDT16L1, NUDT19, NUDT9, NXF1, NXPE3, OAZ2, OGFR, ORMDL3, OSBPL11, OSBPL2, OSBPL5, OSTF1, P3H4, P4HA1, P4HA2, PACSIN2, PAF1, PALLD, PAM, PAN2, PANX1, PARL, PARN, PARP10, PARP11, PARP12, PARP14, PARP4, PARP9, PAXBP1, PBXIP1, PCBD1, PCNX1, PCTP, PCYOX1, PDK2, PDLIM1, PDXDC1, PEF1, PEX13, PGAP6, PHACTR2, PHAF1, PHF1, PHKA2, PHLDA2, PHLDA3, PHLDB1, PIAS3, PIGG, PIGS, PIK3R1, PIK3R3, PILRB, PIP4K2C, PIP5K1C, PIR, PITPNA, PITX1, PKD1, PLA2G15, PLBD2, PLCD3, PLD2, PLD3, PLEK2, PLEKHA1, PLEKHB2, PLEKHG2, PLEKHG5, PLEKHM1, PLEKHO2, PLOD1, PLPP2, PLPP3, PLPPR2, PLXNA1, PLXNA3, PLXNB2, PLXNB3, PLXND1, PMM2, PMPCA, PNKD, PNMA1, POFUT2, POLM, POLR2C, POLR3GL, POMGNT1, PON2, POR, PPFIBP1, PPID, PPIF, PPM1H, PPP1CA, PPP1R16A, PPP1R2, PPP2R1B, PPP2R2A, PPP2R5C, PPP6R3, PPT1, PRCP, PRDX1, PRICKLE3, PRKAB2, PRKCSH, PRKD2, PRMT2IP, PROS1, PRSS23, PRXL2B, PSAP, PSEN2, PSMB5, PSTPIP2, PTGES2, PTGFRN, PTK7, PTOV1, PTPA, PTPRJ, PWWP3A, QNG1, QSOX2, RAB10, RAB27B, RAB29, RAB3B, RAB3IL1, RAB40B, RAB9A, RAD50, RALGDS, RANBP2, RARG, RASSF3, RASSF7, RBAK, RBBP9, RBM38, RBM5, RC3H1, RCE1, RCN1, RCOR3, REEP3, REEP5, REST, RGL2, RHBDD2, RHBDF1, RHBDF2, RHOB, RHOT2, RIGI, RILPL2, RIOK3, RIPK1, RIT1, RITA1, RNF103, RNF11, RNF185, RNF19B, RNF217, RNF44, RNF7, RPAP1, RPS6KC1, RPUSD1, RRAGD, RRBP1, RREB1, RRN3, RSRP1, RTKN, RYBP, SACK1G, SASH1, SAT1, SAT2, SCAF8, SCAMP2, SCARB1, SCARB2, SCP2, SCPEP1, SCYL1, SDC3, SDF2, SDF4, SEC13, SEC16A, SECTM1, SEL1L3, SELENOM, SELENOO, SEMA4B, SEMA4C, SEMA4F, SEMA6B, SERINC3, SERPINB9, SERTAD1, SESN1, SETD7, SEZ6L2, SGPL1, SGSM3, SH2B1, SH3BP1, SH3BP4, SH3RF1, SHANK3, SHFL, SHLD2, SHQ1, SIDT2, SIL1, SIMC1, SIPA1, SIRT7, SKI, SKP1, SLC12A7, SLC12A9, SLC17A5, SLC22A5, SLC25A13, SLC25A26, SLC25A4, SLC25A44, SLC26A11, SLC26A6, SLC27A2, SLC30A1, SLC35C1, SLC35E2B, SLC39A11, SLC39A6, SLC41A1, SLC41A2, SLC44A1, SLC48A1, SLC4A2, SLC4A3, SLC66A1, SLC6A6, SLC75A1, SLC7A6, SLC8B1, SLC9A1, SLC9B2, SLU7, SMAD3, SMARCA4, SMARCAD1, SMOX, SMPD1, SNAPC4, SNN, SNRNP70, SNTB1, SNX18, SNX27, SPATA20, SPG7, SPTY2D1, SQSTM1, SRC, SRCAP, SREK1, SRP9, SRPRA, SS18L1, SSBP3, SSH1, SSH3, SSR1, SSU72, ST13, ST3GAL2, ST3GAL5, ST6GALNAC4, ST6GALNAC6, STAM2, STAT2, STAU1, STEAP2, STING1, STK16, STK36, STK38, STX3, STXBP3, STYXL1, SUOX, SURF4, SUSD6, SYNGR2, SYNJ2, SYNM, SYNPO, SYTL2, TAB3, TACC1, TADA3, TAF1C, TAF2, TANC1, TAOK2, TAPBP, TARS3, TATDN2, TBC1D13, TBC1D16, TBC1D20, TBC1D2B, TBX3, TCTA, TDRD7, TEAD3, TENM3, TESK1, TET3, TEX264, TFRC, TGFA, TGFB1, TGFBR1, TGFBR2, TGFBRAP1, TGOLN2, THBS3, THRA, THUMPD1, TIA1, TKT, TLE5, TM2D3, TM9SF2, TMEM127, TMEM131L, TMEM132A, TMEM164, TMEM179B, TMEM184B, TMEM192, TMEM50A, TMEM51, TMEM59, TMEM68, TMEM87B, TMEM94, TMEM98, TMTC3, TNFRSF10A, TNFRSF10D, TNFRSF14, TNFRSF21, TNIP2, TNK2, TNS2, TOLLIP, TOP3B, TOR1AIP2, TP53INP2, TPBG, TPCN1, TPRG1L, TPST2, TRAF3, TRAF4, TRAFD1, TRAK2, TRIB2, TRIM16, TRIM32, TRIM38, TRIM8, TSC1, TSC2, TSC22D1, TSC22D3, TSC22D4, TSEN54, TSKU, TSPAN15, TSPAN9, TSPYL4, TTC13, TTC14, TTC3, TUBGCP4, TUBGCP6, TWSG1, TXNRD1, TYK2, TYRO3, TYW5, UAP1L1, UBE2I, UBE2Q1, UBE2Q2, UBE4B, UBFD1, UBL7, UBR2, UBTD1, UFC1, UFM1, UGGT1, UGP2, ULK1, ULK3, UNC119, UNC45A, UPF3A, USB1, USP19, USP20, USP38, USP40, USP49, UST, UTP3, UXS1, VCP, VDR, VGLL4, VPS13C, VPS18, VPS4B, VSIR, WASHC2C, WBP1L, WDR26, WDR37, WDR59, WDR6, WDR91, WFS1, WHAMM, WWC1, WWP1, XKR8, XXYLT1, XYLT2, YES1, YIPF1, YIPF3, YRDC, YTHDF1, ZBED5, ZBED6, ZBTB24, ZBTB4, ZBTB7A, ZBTB7B, ZC3H11A, ZC3H12A, ZC3HAV1, ZCCHC2, ZDHHC20, ZDHHC8, ZDHHC9, ZER1, ZFAND5, ZFYVE21, ZFYVE27, ZMIZ1, ZMPSTE24, ZMYND11, ZNF195, ZNF197, ZNF236, ZNF251, ZNF275, ZNF3, ZNF317, ZNF354A, ZNF362, ZNF629, ZNF644, ZNF652, ZNF692, ZNF74, ZNF827

Column: oncotarget-08-111866-s006.xlsx-HepG2-ENSEMBL
Caption: in HepG2, 62% and 489 in SKhep1, 53% (Fisher, p=2.2e-16 for HepG2 and p=2.9e-8) (**Supplementary Table 11**)
Genes (698): ABT1, ACAA1, ACADS, ACAT1, ACD, ACOT2, ACOT7, ACP1, ACSF3, ACTG1, ACTR5, ADIPOR2, ADPGK, ADPRS, ADRA2C, AGT, AHCY, AIFM1, AIP, AIRIM, AK4, AKIRIN2, AKR1C2, AKR1C3, ALDH1L1, ALDH2, ALDH4A1, ALDOA, ALKBH5, ANP32B, ANXA9, APOC1, APOE, APRT, ARF6, ARFGAP2, ARHGEF28, ARHGEF40, ARL4D, ARL6IP1, ARLN, ARRB1, ARRB2, ASB1, ASPHD1, ASPSCR1, ASRGL1, ATAD2, ATAD3A, ATF4, ATP5MJ, ATP6V0E2, AUH, AUNIP, AURKA, AURKAIP1, AVPI1, AXIN1, B4GALNT4, B4GALT2, B4GAT1, BANF1, BCOR, BIRC5, BLOC1S4, BOD1, BSG, BST2, BTN2A1, C1D, C1orf115, C1orf35, C3, C8orf82, CACFD1, CAPZB, CARHSP1, CCDC167, CCDC86, CCS, CCT5, CCT7, CD151, CDC42EP1, CDC42EP4, CDC45, CDC6, CDK1, CDK2AP1, CDK4, CDR2, CEBPG, CENPB, CENPV, CEP131, CFAP20, CFDP1, CGREF1, CHCHD1, CHCHD2, CHID1, CHLSN, CKB, CLIC1, CLNS1A, CLP1, CMC2, CMSS1, CNKSR3, CNP, CNPPD1, CNPY3, COMMD4, COMMD5, COMMD9, COMT, COP1, COPS9, COQ2, COX7A2L, CPE, CPTP, CRNKL1, CRYL1, CS, CSK, CSNK2A1, CST3, CTDNEP1, CTDSP1, CTPS2, CTSA, CTSC, CUL1, CUTA, CWC27, CYC1, DAXX, DCAF15, DCTPP1, DDX27, DEPP1, DHCR24, DHX9, DMAC2, DMKN, DNAAF5, DNAJA1, DNAJA2, DNAJB2, DNAJB6, DNAJC15, DNPEP, DNTTIP1, DPM2, DRG1, DTD1, DUS1L, DUSP12, DYNC1H1, E2F1, EBAG9, EBNA1BP2, EEF1A1, EEF1D, EID2, EIF2B2, EIF2B3, EIF3G, EIF3J, EIF3L, EIF5A, EIF5AL1, EMC4, EPN1, ERGIC3, ERH, ERICH1, ERP29, ESPN, ETF1, ETFB, EXOSC7, FAIM, FAM20C, FAM222A, FAM32A, FASN, FBXO2, FBXW5, FCGRT, FDFT1, FDPS, FGFR4, FIZ1, FKBP2, FKBP4, FLOT2, FN3K, FN3KRP, FTSJ1, FUS, GALK1, GAMT, GATB, GCNT2, GFUS, GINS2, GLUD2, GMEB2, GMPPA, GNAS, GNPNAT1, GORASP2, GOT2, GPAA1, GPATCH3, GPER1, GPKOW, GPRC5C, GPT2, GPX1, GPX2, GPX3, GPX4, GRK2, GRTP1, GTF3C6, GUSB, GYG2, H3-3B, H3-5, HAT1, HDAC11, HDAC3, HES6, HIBCH, HJURP, HMCES, HNRNPA1, HNRNPAB, HNRNPD, HPN, HS6ST1, HSBP1, HSD17B10, HSPA1B, HSPBP1, ICAM3, IDH2, IFNGR2, IFRD2, ILF2, ILKAP, IMMT, IMP4, IQGAP2, IRF2BPL, IRX3, ISOC1, ITGAE, IWS1, JAGN1, JTB, KAT8, KAZALD1, KBTBD7, KCTD15, KCTD3, KDM2B, KHK, KIAA2013, KIF22, KIFC1, KLHDC2, KLHDC4, KTI12, LANCL2, LAPTM4B, LARP1B, LIG1, LMAN2L, LMNB1, LMO4, LRP3, LRP5, LRPAP1, LRRC59, LRRC8D, LSM10, LSM12, LSM14B, LSM2, LSM6, LSS, LYRM1, MACO1, MACROH2A2, MAEA, MAGEF1, MAL2, MANEAL, MAP2K3, MARCKSL1, MARS2, MBIP, MCM3, MCRIP2, MDK, MED10, MED16, MED9, MEN1, METTL13, METTL22, MFSD1, MFSD11, MGAT1, MIS18BP1, MKS1, MMADHC, MMD, MMUT, MOCOS, MORC2, MORF4L1, MRFAP1, MRFAP1L1, MRGBP, MRM3, MRPL10, MRPL11, MRPL22, MRPL28, MRPL3, MRPL33, MRPL52, MRPS14, MRPS15, MRPS2, MRPS31, MRTO4, MSRB1, MT1F, MT1G, MTHFD2, MTX2, MYC, NANS, NAP1L4, NARF, NCAPG2, NDRG2, NDUFB10, NDUFB11, NDUFB6, NDUFS5, NECAP2, NEK3, NEK6, NELFA, NEU1, NFIL3, NFKB1, NFKBIB, NGLY1, NGRN, NHERF1, NHERF2, NIFK, NME1, NME4, NOC2L, NOC4L, NOMO1, NOP14, NOTUM, NRBF2, NRF1, NSUN5, NT5C3A, NT5DC2, NUBP1, NUCLEOLIN, NUDT1, NUDT21, NUP155, NUP205, NUP93, NUS1, OAF, OBI1, ORMDL3, P3H4, P4HB, PACSIN3, PAH, PAIP1, PAK4, PANK2, PAQR4, PARL, PARP1, PBX2, PCIF1, PCNX3, PDHA1, PDIA5, PDIA6, PDK1, PDK2, PDLIM1, PECR, PEDS1, PEF1, PEMT, PEX5, PFDN6, PFKL, PFN1, PGAM1, PGM1, PGRMC1, PGRMC2, PHAX, PHC2, PHGDH, PHPT1, PIEZO1, PIGC, PIGF, PIGT, PKN1, PKN3, PLA2G15, PLLP, PLOD1, PLPP5, PMPCA, PNPT1, POGLUT2, POLDIP2, POLE4, POLR2D, POLR2J, POLR3B, POLR3H, POP4, POP5, POP7, POR, PPIH, PPM1G, PPP1CC, PPP1R16A, PPP2R1A, PRC1, PRELID1, PRMT1, PRPF6, PRR5, PRXL2A, PSKH1, PSMA1, PSMD4, PSMD6, PTDSS2, PUF60, PXDC1, PYCR1, RAB32, RAB3GAP1, RAB4A, RAB6A, RABL6, RAD54L, RAE1, RALY, RAN, RASSF1, RBM28, RBM45, RCC2, RCOR2, RECQL4, RFC5, RFNG, RMI2, RNASEH2A, RNF10, RNF114, RNF126, RNF149, RNF166, RNF26, RNPEPL1, RPL19, RPL27A, RPL38, RPL4, RPLP2, RPN1, RPS15A, RPS19BP1, RPS3, RPS5, RPS6KB2, RPS7, RRP1, RRP15, RRP7A, RTCB, RTKN, RTTN, SAAL1, SAE1, SAMM50, SARDH, SCAMP3, SCAND1, SCD, SCYL1, SDHA, SEC13, SEC61A1, SEC61G, SELENOP, SEM1, SEPHS1, SEPHS2, SERPINA1, SERPINH1, SFPQ, SFXN4, SGF29, SGK1, SH2B3, SHF, SHMT2, SIAH2, SLC16A13, SLC16A3, SLC17A9, SLC19A1, SLC25A1, SLC25A10, SLC25A3, SLC25A33, SLC25A39, SLC26A1, SLC30A5, SLC35C1, SLC37A4, SLC38A10, SLC38A5, SLC39A13, SLC39A14, SLC39A3, SLC39A4, SLC43A1, SLC46A1, SLC49A4, SLC66A2, SMARCB1, SMARCD2, SMCO4, SMOX, SMS, SMU1, SNRNP25, SNRPB2, SNRPC, SNRPF, SNX1, SNX4, SOX12, SOX13, SP5, SPATA2L, SPDL1, SRM, SRP19, SRP68, SRRD, SRSF1, SRSF3, SS18L2, SSR3, ST3GAL2, ST6GALNAC4, ST6GALNAC6, STK25, STOML2, SULT1A1, SULT1A2, SUMO3, SUN2, SYNGR2, TAF4, TARDBP, TAX1BP1, TBC1D10B, TBC1D24, TBCA, TBCC, TBL2, TCEA3, TCF19, TCFL5, TGFBI, TGIF2, THAP11, THOC5, TIMM13, TIMM17A, TM7SF2, TMEM101, TMEM11, TMEM115, TMEM186, TMEM216, TMEM222, TMEM230, TMEM237, TMEM60, TMEM97, TMUB1, TNFRSF1A, TOLLIP, TOP1MT, TOR3A, TPI1, TPM3, TPRG1L, TPRN, TRAF2, TRAP1, TRIM27, TRIR, TRMU, TSPAN3, TSR3, TSSC4, TTC27, TTC39B, TUBA1B, TUSC2, TXNDC11, TXNDC9, TXNRD2, UBC, UBE2B, UBE2I, UBE2J2, UBE2L3, UBE2L6, UBE2N, UBTD2, UBXN1, UCK1, UIMC1, UNC119B, UNC50, UNG, UPF1, UQCC4, UQCR10, UQCRC1, USF2, USP39, USP7, UTP3, VAMP8, WDR45B, WDR46, WDR5, WDR83OS, XBP1, XPA, XRN2, YARS2, YDJC, YIF1A, YIPF4, YWHAH, YWHAQ, ZBTB9, ZFAND2A, ZFAND2B, ZFP64, ZFYVE21, ZGPAT, ZNF212, ZNF263, ZNF282, ZNF607, ZNF830, ZNRD2
